Paper: PMC7888619
Gene lists read by software from the paper's tables and supplementary files (Rummagene). Names were converted to human gene symbols, whatever the organism studied; row order is not kept.

Column: pgen.1009309.s032.xlsx-S9_Table-S9_Table_Predicted_target_genes_of_POU3F2
Caption: **S9 Table**  Predicted target genes of POU3F2.(XLSX)  Click here for additional data file
Genes (619): AASDH, ABCB6, ABTB2, ACBD4, ACOX3, ACSL3, ADAMTS13, ADGRL2, ADNP, ADNP2, AFF1, AFG2A, AGAP3, AGO2, AGRN, AHCY, AIF1, AKNA, AKR1D1, ALDH1A2, ALK, AMER1, ANKRD17, AP5M1, APAF1, ARHGAP28, ARHGEF10, ARHGEF39, ARHGEF9, ARL5A, ARMC6, ART1, ART5, ASCL5, ASTN1, ATF7IP, ATG9A, ATN1, ATOH1, ATP6V1B2, ATP6V1C2, ATXN1, ATXN7L3, BBC3, BBIP1, BCAR1, BCL2L12, BCOR, BMPR1A, BOLA1, BRINP2, BSDC1, BTBD19, BTD, BUB3, C12orf57, C6orf62, CABLES2, CACFD1, CACNA1S, CADM1, CADM4, CADPS2, CAPN8, CAPZA2, CARF, CARS2, CASZ1, CATSPERZ, CBR4, CBX4, CBY1, CCDC107, CCDC159, CCDC200, CCDC28B, CCDC33, CCDC8, CCND1, CCND2, CCNG2, CCNH, CDC25B, CDC27, CDC42EP3, CDC42EP5, CDH10, CDH2, CDH6, CDH7, CDK16, CDRT15, CDS2, CDV3, CEBPE, CELF6, CELSR1, CEP41, CFAP58, CFAP97, CHD6, CHD7, CHD9, CIC, CIROZ, CITED2, CKAP2, CLASP1, CLGN, CNN2, CNNM4, CNTNAP2, COL14A1, COL23A1, COL25A1, COL7A1, COXFA4L2, CPEB3, CREB3, CREB3L2, CRYZL1, CSRNP3, CTDSPL2, CXXC4, DAG1, DALRD3, DAPK3, DCDC2B, DDX50, DEMA1, DHODH, DHX38, DIAPH1, DLG3, DLL1, DNAJC19, DNMBP, DOHH, DPF3, DPH6, DPYSL2, E2F3, E2F7, EBF1, EBF2, EEF2, EFNA5, EGLN2, EGLN3, EGR2, EGR3, EHBP1, ELAC2, ELF3, ELL, EMILIN3, EML3, EN2, ERCC1, ERCC5, ERO1B, ESRRA, ETV1, FA2H, FAM117A, FAM120B, FAM227A, FAN1, FARP1, FBLN1, FBXO24, FBXO34, FCHO1, FEM1A, FERMT2, FEZF2, FGF8, FGL1, FHL3, FIZ1, FJX1, FKBP5, FMC1-LUC7L2, FNBP4, FOSB, FOXD1, FOXP1, FRMD4B, FRY, FZD10, FZD8, FZR1, GABRA3, GADD45A, GADD45G, GALNT10, GANC, GBA2, GCNT2, GPC6, GPR180, GPR19, GRIK2, GRWD1, GTPBP1, GTPBP10, GYS1, H1-4, H2AC11, H2AC12, H2AC13, H2AC14, H2AC17, H2AC20, H2AC21, H2AC4, H2AC6, H2AC7, H2AC8, H2AJ, H2BC11, H2BC12, H2BC13, H2BC14, H2BC17, H2BC21, H2BC3, H2BC5, H2BC9, H3-3B, H3C10, H3C12, H3C2, H3C3, H3C4, H3C6, H3C7, H3C8, H4C11, H4C16, H4C2, H4C4, H4C5, H4C7, H4C9, HACL1, HDAC3, HDAC4, HDAC9, HDLBP, HES4, HES5, HES6, HINT1, HK2, HLA-DRA, HMG20B, HMGA1, HMMR, HMX2, HPCA, HPCAL4, HROB, HSPA2, IDH3G, IFRD1, IGDCC3, IGF2BP3, IKBIP, IMP4, IMPDH2, ING1, INTS6, INTS6L, IQCC, IQCN, IRF3, IRX5, ISOC2, ITSN1, JOSD1, JUND, KANSL1L, KATNAL2, KCNAB2, KCNJ14, KCNK4, KCNT2, KDM2A, KDM2B, KIF22, KIF26B, KIFBP, KLF10, KMT2A, KNL1, KREMEN2, LAMTOR2, LCA5, LCOR, LCORL, LDLRAD3, LENG8, LENG9, LFNG, LGR4, LIN28A, LLGL2, LMCD1, LMNTD2, LPIN1, LPIN3, LRAT, LRCH4, LRPPRC, LRRN1, LTA4H, LUC7L2, LYN, LYRM7, MAF, MAGI1, MAP3K11, MAPK11, MAPK12, MASP1, MAST4, MBTD1, MCM6, MDC1, MEF2B, MEF2D, MEIS2, MFF, MFSD12, MIA, MID1IP1, MIGA2, MORF4L1, MRPS11, MTA2, MTNAP1, MUC1, MXD4, MYCL, MYLK, NAIF1, NAP1L4, NCOA6, NCOR2, NDST4, NDUFAF3, NEDD4L, NEDD9, NES, NEUROG1, NFIA, NLGN2, NOTCH1, NPHP4, NPM3, NR4A1, NR6A1, NRARP, NRG2, NRXN3, NT5C, NUDCD2, NUDT6, NUFIP2, NXNL1, OCEL1, OGA, OLFML2A, ONECUT1, ONECUT2, OPA3, OS9, OSBPL3, OTUB2, OTX2, PANK4, PAQR4, PARP2, PAX6, PCBP1, PCDH20, PCM1, PCNA, PCNX3, PCYT1B, PDXP, PER2, PFKFB4, PHRF1, PIM2, PINLYP, PKD1L3, PKM, PKMYT1, PLCB4, PLCD3, PLCH1, PLEKHG2, PLXNB2, PLXNC1, PNN, PNPLA3, POLM, POLR2A, POT1, POU2F1, PPARGC1B, PPIE, PPM1K, PPM1N, PPP1R2, PPP1R36, PRDM10, PRDM14, PRDM16, PRDX5, PRMT1, PRPF8, PRRC2A, PRSS23, PTCH2, PTGFRN, PTPN6, PTPRT, PUM3, QRICH1, RAB25, RAB26, RAB3D, RAB4B, RAPGEF4, RASGEF1B, RASSF7, RBPJ, RCN1, RDH10, REL, REST, REXO1, RFX4, RFXAP, RGMA, RNASE11, RNF220, RNPEP, ROM1, RPGRIP1, RPL3, RPP30, RRAS, RTN2, RUVBL2, SALL3, SAMD4A, SANBR, SAP18, SCAF1, SCD, SCUBE2, SEC22B, SEC31B, SEPHS1, SERTAD1, SESN2, SESN3, SET, SETD5, SF3A3, SFRP2, SH3GL3, SH3GLB2, SHB, SHMT2, SHOC2, SHROOM3, SIDT1, SINHCAF, SIT1, SLC25A12, SLC25A25, SLC30A4-AS1, SLC35A2, SLC35G6, SLC36A1, SLC3A2, SLC6A15, SLC7A8, SMAD2, SMAD3, SMNDC1, SNED1, SNRPN, SNTB2, SNX25, SOD3, SORBS1, SOX1, SOX12, SOX2, SOX21, SPOCD1, SPRED2, SREBF2, SRF, SRRM4, SRRM5, SRY, SSR1, SSR4, ST6GAL1, STAC3, STAT3, STOX2, STX12, STX16, SUGP2, SUMF1, SWT1, SYN3, TACC2, TAF12, TAF15, TBX6, TCF4, TEF, TFAP4, TGDS, THBS3, TLE1, TLE3, TLE4, TLN1, TMEM167A, TMEM205, TMEM221, TMEM230, TMEM255A, TMEM256, TMEM259, TMEM260, TMEM39B, TMEM54, TMEM87A, TMSB4X, TMUB2, TNRC6B, TOP1, TP53INP2, TPH2, TPM1, TRAF7, TRAPPC6B, TRERF1, TRIM7, TRIQK, TRMT112, TRMT1L, TRMT61B, TRPM1, TSC22D3, TSEN54, TSPAN13, TTBK1, TTI2, TTLL6, TUBB, TUT1, TXN2, TXNL4B, UBA1, UBE2S, UBQLN4, UCN2, UNK, URM1, USP8, UTP18, VCF1, VMA22, VPS36, WDFY2, WDR12, WDR45B, WNK1, WNT1, WNT2B, WNT5B, WNT6, WWC2, XPOT, XRCC1, XRCC4, XRCC6, YPEL3, ZBTB2, ZBTB4, ZFHX3, ZFP36, ZFP36L1, ZFP36L2, ZFX, ZFY, ZFYVE28, ZMIZ2, ZNF335, ZNF428, ZNF524, ZNF589, ZNF608, ZNF730, ZNF839, ZNF865, ZSWIM6

Column: pgen.1009309.s033.xlsx-S10_Table-S10_Table_Coexpression_between_ASD_genes_regulated_by_POU3F2_and_POU3F2_in_Hippocampus_P_indicate_the_P-value_for_coexpression
Caption: **S10 Table**  Coexpression between ASD genes regulated by POU3F2 and POU3F2 in Hippocampus.P indicates the P-value for coexpression.(XLSX)  Click here for additional data file
Genes (34): ADNP, ARHGEF9, C12orf57, CASZ1, CEP41, CHD7, CIC, CLASP1, CNTNAP2, DPYSL2, FOXP1, GABRA3, GRIK2, HDAC4, INTS6, KATNAL2, KMT2A, MEIS2, NLGN2, NRXN3, NUDCD2, PAX6, PER2, PHRF1, SET, SETD5, SHOC2, TCF4, TNRC6B, TRAF7, TRAPPC6B, TRPM1, TTI2, ZSWIM6

Column: pgen.1009309.s028.xlsx-S5_Table-Unnamed_2
Caption: **S5 Table**  Sex-stratified and FSIQ-stratified TWAS results.Beta and SE indicate the standardized effect size and standard error estimates.(XLSX)  Click here for additional data file
Genes (17): ARHGAP27, ARL17A, CRHR1, CTSB, DDHD2, FBXW12, KIZ, LRRC37A2, MAPT, MFHAS1, MSRA, NKX2-2, NME6, POU3F2, SLC35G5, SOX7, XRN2
